Paper: PMC11627522
Gene lists read by software from the paper's tables and supplementary files (Rummagene). Names were converted to human gene symbols, whatever the organism studied; row order is not kept.

Column: JVIM-39-e17247.nxml-TABLE_2-Gene_name
Genes (18): CHRNA10, RPL13, BPIFA2, ELL3, SERPINA12, IL23R, NR1I3, POMGNT2, SHE, TMEM164, FGA, CEP85, SCN2A, PTPRK, RIC1, SLC34A3, APOA1, CAMSAP2
